Paper: PMC13732178
Source: Rummagene, which extracts columns of genes from supplementary tables. Genes are given as human symbols even where the study used another organism, and not in the table's order.

Column: SupplementaryFile2.xlsx-S3A_Omnibus105-cytokine; SupplementaryFile2.xlsx-S3B_Interactions420-cytokine; SupplementaryFile2.xlsx-S3C_VisitSlopes525-cytokine; SupplementaryFile2.xlsx-S3D_AllModels525-cytokine; SupplementaryFile2.xlsx-S3E_AllInteractions2100-cytokine; and 4 more
Genes (8): IL17A, IL5, IL15, IL2, IL4, IL13, IL6, IL10
